Paper: PMC10698010
Source: Rummagene, which extracts columns of genes from supplementary tables. Genes are given as human symbols even where the study used another organism, and not in the table's order.

Column: 42003_2023_Article_5547.nxml--Gene_code
Caption: At least **1**  Genes associated with DCM and their regulation by IGF2BP2 expressionLMNARBM20TTNMYH7MYH6TNNT2MYBPC3TNNI3TPM1MYL2MYL3ACTC1ACTN2ANKRD1CSRP3LDB3MYOZ2TCAPVCLMYPNDESFLNCSYNMBAG3DSPPKP2TAZDTNASCN5AJPH2PLNCRYAB
Genes (31): ACTC1, ACTN2, ANKRD1, BAG3, CRYAB, CSRP3, DES, DSP, DTNA, FLNC, JPH2, LDB3, LMNA, MYBPC3, MYH6, MYH7, MYL2, MYL3, MYOZ2, MYPN, PKP2, PLN, RBM20, SCN5A, SYNM, TCAP, TNNI3, TNNT2, TPM1, TTN, VCL
